Paper: PMC5545022
Gene lists read by software from the paper's tables and supplementary files (Rummagene). Names were converted to human gene symbols, whatever the organism studied; row order is not kept.

Column: 13068_2017_880_MOESM2_ESM.docx-0-2
Caption: The 6 yeasts used included 5 furfural-resistant strains: S. paradoxus: NCYC 3**2**  Additional file 2. Table showing sample layout on plates
Genes (5): DIO2, RLN2, C2, F2, PLEKHM1

Column: 13068_2017_880_MOESM2_ESM.docx-0-5
Caption: The 6 yeasts used included 5 furfural-resistant strains: S. paradoxus: NCYC 3**2**  Additional file 2. Table showing sample layout on plates
Genes (5): F5, MAB21L3, GPANK1, ARHGEF15, C5

Column: 13068_2017_880_MOESM2_ESM.docx-0-6
Caption: The 6 yeasts used included 5 furfural-resistant strains: S. paradoxus: NCYC 3**2**  Additional file 2. Table showing sample layout on plates
Genes (6): TWF1, ACKR2, C6, ATP5PF, CLIC1, HMX1
